Paper: PMC11605482
Source: Rummagene, which extracts columns of genes from supplementary tables. Genes are given as human symbols even where the study used another organism, and not in the table's order.

Column: JCMM-28-e70232-s001.docx-0-Name
Genes (7): HAMP, BMP10, MLANA, TRIM5, GAPDH, AVP, PTPRN2
